Paper: PMC7695619
Gene lists read by software from the paper's tables and supplementary files (Rummagene). Names were converted to human gene symbols, whatever the organism studied; row order is not kept.

Column: main.nxml--Protein; main.nxml--Gene_ID
Caption: weaker support for the G allele binding FUS (q-value ~0.04) and CELF4 (q-value ~0.03) (**Table 3**)  The RNA binding motifs introduced by the G allele of rs2645294. The 20 bp surrounding rs2645294 with either allele were scanned using AtTRACT (https://attract.cnic.es/) discovering 5 novel motifs introduced by the G allele. Their matching sequences and experiments that derived their respective position-weight-matrices (PWM) are listed. The probability of a random sequence occurring and matching the same PWM was obtained by Find Individual Motif Occurrences (FIMO, http://meme-suite.org/tools/fimo) with a p = 0.01 cut-off. For each protein, only the motif with lowest p-value is shown. Since WARS2 is transcribed from the minus strand, SNP alleles C and T in the DNA are referred to as G and A, respectively, on the single stranded RNA levelCEIF4BFUSCELF4CELF1CELF2
Genes (5): CELF1, CELF2, CELF4, EIF4B, FUS
